Paper: PMC10333676
Gene lists read by software from the paper's tables and supplementary files (Rummagene). Names were converted to human gene symbols, whatever the organism studied; row order is not kept.

Column: mmc1.docx-1-Target_gene
Caption: Multimedia component 1
Genes (5): HMOX1, NQO1, GAPDH, GCLC, GCLM
